Paper: PMC11908180 (part 2 of 4)
Gene lists read by software from the paper's tables and supplementary files (Rummagene). Names were converted to human gene symbols, whatever the organism studied; row order is not kept.

Column: media-4.xlsx-pathways-innate_immune_system
Genes (1015): A1BG, AAMP, ABCA13, ABI1, ABI2, ABL1, ACAA1, ACLY, ACP3, ACTB, ACTG1, ACTR10, ACTR1B, ACTR2, ACTR3, ADA2, ADAM10, ADAM8, ADGRE3, ADGRE5, ADGRG3, AGA, AGER, AGL, AGPAT2, AHCYL1, AHSG, AIM2, ALAD, ALDH3B1, ALDOA, ALDOC, ALOX5, ALPK1, AMPD3, ANO6, ANPEP, ANXA2, AOC1, AP1M1, AP2A2, APAF1, APEH, APOB, APP, APRT, ARG1, ARHGAP45, ARHGAP9, ARL8A, ARMC8, ARPC1A, ARPC1B, ARPC2, ARPC3, ARPC4, ARPC5, ARSA, ARSB, ART1, ASAH1, ATAD3B, ATF1, ATF2, ATG12, ATG5, ATG7, ATOX1, ATP11A, ATP11B, ATP6AP2, ATP6V0A1, ATP6V0A2, ATP6V0A4, ATP6V0B, ATP6V0C, ATP6V0D1, ATP6V0D2, ATP6V0E1, ATP6V0E2, ATP6V1A, ATP6V1B1, ATP6V1B2, ATP6V1C1, ATP6V1C2, ATP6V1D, ATP6V1E1, ATP6V1E2, ATP6V1F, ATP6V1G1, ATP6V1G2, ATP6V1G3, ATP6V1H, ATP7A, ATP8A1, ATP8B4, AZU1, B2M, B4GALT1, BAIAP2, BCL10, BCL2, BCL2L1, BIN2, BIRC2, BIRC3, BPI, BPIFA1, BPIFA2, BPIFB1, BPIFB2, BPIFB4, BRI3, BRK1, BST1, BST2, BTK, BTRC, C1QA, C1QB, C1QC, C1R, C1S, C1orf35, C2, C3, C3AR1, C4A, C4B, C4BPA, C4BPB, C5, C5AR1, C5AR2, C6, C6orf120, C7, C8A, C8B, C8G, C9, CAB39, CALM1, CALML5, CAMP, CAND1, CANT1, CAP1, CAPN1, CAPZA1, CAPZA2, CARD11, CARD9, CASP1, CASP10, CASP2, CASP4, CASP8, CASP9, CAT, CCL17, CCL22, CCR2, CCR6, CCT2, CCT8, CD14, CD177, CD180, CD19, CD209, CD247, CD300A, CD300E, CD300LB, CD33, CD36, CD3G, CD4, CD44, CD46, CD47, CD53, CD55, CD58, CD59, CD63, CD68, CD81, CD93, CDA, CDC34, CDC42, CDC50A, CDK13, CEACAM1, CEACAM3, CEACAM6, CEACAM8, CEP290, CFB, CFD, CFH, CFHR1, CFHR2, CFHR3, CFHR4, CFHR5, CFI, CFL1, CFP, CGAS, CHGA, CHI3L1, CHIT1, CHRNB4, CHUK, CKAP4, CLEC10A, CLEC12A, CLEC4A, CLEC4C, CLEC4D, CLEC4E, CLEC5A, CLEC6A, CLEC7A, CLU, CMTM6, CNN2, CNPY3, COLEC10, COLEC11, COMMD3, COMMD9, COPB1, COTL1, CPB2, CPN1, CPN2, CPNE1, CPNE3, CPPED1, CR1, CR2, CRACR2A, CRCP, CREB1, CREBBP, CREG1, CRISP3, CRISPLD2, CRK, CRP, CSNK2B, CST3, CSTB, CTNNB1, CTSA, CTSB, CTSC, CTSD, CTSG, CTSH, CTSK, CTSL, CTSS, CTSV, CTSZ, CUL1, CXCL1, CXCR1, CXCR2, CYB5R3, CYBA, CYBB, CYFIP1, CYFIP2, CYLD, CYSTM1, DBNL, DCD, DDOST, DDX3X, DDX41, DEFA1, DEFA1B, DEFA3, DEFA4, DEFA5, DEFA6, DEFB1, DEFB119, DEFB121, DEFB123, DEFB124, DEFB125, DEFB126, DEFB127, DEFB131A, DEFB132, DEFB134, DEFB4A, DEGS1, DERA, DGAT1, DHX36, DHX58, DHX9, DIAPH1, DNAJC13, DNAJC3, DNAJC5, DNASE1L1, DNM1, DNM2, DNM3, DOCK1, DOCK2, DOK3, DPP7, DSC1, DSG1, DSN1, DSP, DTX4, DUSP3, DUSP4, DUSP6, DUSP7, DYNC1H1, DYNC1LI1, DYNLL1, DYNLT1, ECSIT, EEA1, EEF1A1, EEF2, ELANE, ELK1, ELMO1, ELMO2, ENPP4, EP300, EPPIN, EPPIN-WFDC6, EPX, ERP44, F2, FABP5, FADD, FAF2, FBXW11, FCAR, FCER1A, FCER1G, FCGR1A, FCGR2A, FCGR3A, FCGR3B, FCN1, FCN2, FCN3, FGA, FGB, FGG, FGL2, FGR, FLG2, FOLR3, FOS, FPR1, FPR2, FRK, FRMPD3, FTH1, FTL, FUCA1, FUCA2, FYN, GAA, GAB2, GALNS, GCA, GDI2, GGH, GHDC, GLA, GLB1, GLIPR1, GM2A, GMFG, GNLY, GNS, GOLGA7, GPI, GPR84, GRAP2, GRB2, GRN, GSDMD, GSDME, GSN, GSTP1, GUSB, GYG1, GZMM, HBB, HCK, HEBP2, HERC5, HEXB, HGSNAT, HK3, HLA-A, HLA-B, HLA-C, HLA-E, HMGB1, HMOX1, HMOX2, HP, HPSE, HRAS, HRNR, HSP90AA1, HSP90AB1, HSP90B1, HSPA1A, HSPA1B, HSPA6, HSPA8, HTN1, HTN3, HUWE1, HVCN1, ICAM2, ICAM3, IDH1, IFI16, IFIH1, IFNA1, IFNA5, IFNA6, IFNB1, IGF2R, IKBKB, IKBKE, IKBKG, IL1B, ILF2, IMPDH1, IMPDH2, IQGAP1, IQGAP2, IRAG2, IRAK1, IRAK2, IRAK3, IRAK4, IRF3, IRF7, ISG15, IST1, ITCH, ITGAL, ITGAM, ITGAV, ITGAX, ITGB2, ITK, ITLN1, ITPR1, ITPR2, ITPR3, JUN, JUP, KCMF1, KCNAB2, KLRC2, KLRD1, KLRK1, KPNB1, KRAS, KRT1, LAIR1, LAMP1, LAMP2, LAMTOR1, LAMTOR2, LAMTOR3, LAT, LAT2, LBP, LCK, LCN2, LCP2, LEAP2, LGALS3, LGMN, LILRB2, LILRB3, LIMK1, LOC102723407, LPCAT1, LPO, LRG1, LRRC7, LRRFIP1, LTA4H, LTF, LY86, LY96, LYN, LYZ, MAGT1, MALT1, MAN2B1, MANBA, MAP2K1, MAP2K3, MAP2K4, MAP2K6, MAP2K7, MAP3K1, MAP3K14, MAP3K7, MAP3K8, MAPK1, MAPK10, MAPK11, MAPK12, MAPK13, MAPK14, MAPK3, MAPK7, MAPK8, MAPK9, MAPKAPK2, MAPKAPK3, MASP1, MASP2, MAVS, MBL2, MCEMP1, MEF2A, MEF2C, MEFV, MGAM, MGST1, MIF, MLEC, MME, MMP25, MMP8, MMP9, MNDA, MOSPD2, MPO, MRE11, MS4A2, MS4A3, MUC1, MUC12, MUC13, MUC15, MUC16, MUC17, MUC20, MUC21, MUC3A, MUC4, MUC5AC, MUC5B, MUC6, MUC7, MUCL1, MVP, MYD88, MYH2, MYH9, MYO10, MYO1C, MYO5A, MYO9B, NAPRT, NBEAL2, NCF1, NCF2, NCF4, NCK1, NCKAP1, NCKAP1L, NCKIPSD, NCR2, NCSTN, NDUFC2, NEU1, NF2, NFAM1, NFASC, NFATC1, NFATC2, NFATC3, NFKB1, NFKB2, NFKBIA, NFKBIB, NHLRC3, NIT2, NKIRAS1, NKIRAS2, NLRC3, NLRC4, NLRC5, NLRP1, NLRP3, NLRP4, NLRX1, NME2, NOD1, NOD2, NOS1, NOS2, NOS3, NPC2, NRAS, OLFM4, OLR1, ORM1, ORM2, ORMDL3, OSCAR, OSTF1, OTUD5, P2RX1, P2RX7, PA2G4, PADI2, PAFAH1B2, PAK1, PAK2, PAK3, PANX1, PCBP2, PDAP1, PDPK1, PDXK, PDZD11, PECAM1, PELI1, PELI2, PELI3, PFKL, PGAM1, PGLYRP1, PGLYRP2, PGLYRP3, PGLYRP4, PGM1, PGM2, PGRMC1, PI3, PIGR, PIK3C3, PIK3CA, PIK3CB, PIK3R1, PIK3R2, PIK3R4, PIN1, PKM, PKP1, PLA2G2A, PLA2G6, PLAC8, PLAU, PLAUR, PLCG1, PLCG2, PLD1, PLD2, PLD3, PLD4, PLEKHO2, PLPP4, PLPP5, PNP, POLR1C, POLR1D, POLR2E, POLR2F, POLR2H, POLR2K, POLR2L, POLR3A, POLR3B, POLR3C, POLR3D, POLR3E, POLR3F, POLR3G, POLR3GL, POLR3H, POLR3K, PPBP, PPIA, PPIE, PPP2CA, PPP2CB, PPP2R1A, PPP2R1B, PPP2R5D, PPP3CA, PPP3CB, PPP3R1, PRCP, PRDX4, PRDX6, PRG2, PRG3, PRKACA, PRKACB, PRKACG, PRKCD, PRKCE, PRKCQ, PRKCSH, PRKDC, PROS1, PRSS2, PRSS3, PRTN3, PSAP, PSEN1, PSMA1, PSMA2, PSMA3, PSMA4, PSMA5, PSMA6, PSMA7, PSMA8, PSMB1, PSMB10, PSMB11, PSMB2, PSMB3, PSMB4, PSMB5, PSMB6, PSMB7, PSMB8, PSMB9, PSMC1, PSMC2, PSMC3, PSMC4, PSMC5, PSMC6, PSMD1, PSMD10, PSMD11, PSMD12, PSMD13, PSMD14, PSMD2, PSMD3, PSMD4, PSMD5, PSMD6, PSMD7, PSMD8, PSMD9, PSME1, PSME2, PSME3, PSME4, PSMF1, PSTPIP1, PTAFR, PTGES2, PTK2, PTPN11, PTPN4, PTPN6, PTPRB, PTPRC, PTPRJ, PTPRN2, PTX3, PYCARD, PYGB, PYGL, QPCT, QSOX1, RAB10, RAB14, RAB18, RAB24, RAB27A, RAB31, RAB37, RAB3A, RAB3D, RAB44, RAB4B, RAB5B, RAB5C, RAB6A, RAB7A, RAB9B, RAC1, RAC2, RAF1, RAP1A, RAP1B, RAP2B, RAP2C, RASGRP1, RASGRP2, RASGRP4, RBSN, REG3A, REG3G, RELA, RELB, RETN, RHOA, RHOF, RHOG, RIGI, RIPK1, RIPK2, RIPK3, RNASE2, RNASE3, RNASE6, RNASE7, RNASE8, RNASET2, RNF125, RNF135, RNF216, ROCK1, RPS27A, RPS6KA1, RPS6KA2, RPS6KA3, RPS6KA5, S100A1, S100A11, S100A12, S100A7, S100A7A, S100A8, S100A9, S100B, S100P, SAA1, SARM1, SCAMP1, SDCBP, SELL, SEM1, SEMG1, SERPINA1, SERPINA3, SERPINB1, SERPINB10, SERPINB12, SERPINB3, SERPINB6, SERPING1, SFTPA1, SFTPA2, SFTPD, SHC1, SIGIRR, SIGLEC14, SIGLEC15, SIGLEC5, SIGLEC9, SIKE1, SIRPA, SIRPB1, SKP1, SLC11A1, SLC15A4, SLC27A2, SLC2A3, SLC2A5, SLC44A2, SLCO4C1, SLPI, SNAP23, SNAP25, SNAP29, SOCS1, SOS1, SPTAN1, SRC, SRP14, STAT6, STBD1, STING1, STK10, STK11IP, STOM, SUGT1, SURF4, SVIP, SYK, SYNGR1, TAB1, TAB2, TAB3, TANK, TARM1, TAX1BP1, TBC1D10C, TBK1, TCIRG1, TCN1, TEC, TICAM1, TICAM2, TIFA, TIMP2, TIRAP, TKFC, TLR1, TLR10, TLR2, TLR3, TLR4, TLR5, TLR6, TLR7, TLR8, TLR9, TMBIM1, TMC6, TMEM179B, TMEM63A, TMT1A, TNFAIP3, TNFAIP6, TNFRSF1B, TNIP2, TOLLIP, TOM1, TOMM70, TRAF2, TRAF3, TRAF6, TRAPPC1, TREM1, TREM2, TRIM21, TRIM25, TRIM32, TRIM4, TRIM56, TRPM2, TSPAN14, TTR, TUBB, TUBB4B, TXK, TXN, TXNDC5, TXNIP, TYROBP, UBA3, UBA52, UBA7, UBB, UBC, UBE2D1, UBE2D2, UBE2D3, UBE2K, UBE2L6, UBE2M, UBE2N, UBE2V1, UBR4, UNC13D, UNC93B1, VAMP8, VAPA, VAT1, VAV1, VAV2, VAV3, VCL, VCP, VNN1, VPS35L, VRK3, VTN, WAS, WASF1, WASF2, WASF3, WASL, WIPF1, WIPF2, WIPF3, XRCC5, XRCC6, YES1, YPEL5, ZBP1

Column: media-4.xlsx-pathways-MAPK_family_signaling_cascades
Genes (324): ABHD17A, ABHD17B, ABHD17C, ACTB, ACTG1, ACTN2, AGO1, AGO2, AGO3, AGO4, ANGPT1, APBB1IP, ARAF, AREG, ARL2, ARRB1, ARRB2, ARTN, BCL2L1, BRAF, BRAP, BTC, CALM1, CAMK2A, CAMK2B, CAMK2D, CAMK2G, CCND3, CDC14A, CDC14B, CDC42, CDC42EP2, CDC42EP3, CDC42EP5, CDK1, CNKSR1, CNKSR2, CSF2, CSF2RA, CSF2RB, CSK, CUL3, DAB2IP, DLG1, DLG2, DLG3, DLG4, DNAJB1, DUSP1, DUSP10, DUSP16, DUSP2, DUSP4, DUSP5, DUSP6, DUSP7, DUSP8, DUSP9, EGF, EGFR, EPGN, ERBB2, ERBB3, ERBB4, EREG, ETV4, FGA, FGB, FGF1, FGF10, FGF16, FGF17, FGF18, FGF19, FGF2, FGF20, FGF22, FGF23, FGF4, FGF5, FGF6, FGF7, FGF8, FGF9, FGFR1, FGFR2, FGFR3, FGFR4, FGG, FLT3, FLT3LG, FN1, FNTA, FNTB, FOXO1, FOXO3, FRS2, FRS3, FYN, GDNF, GFRA1, GFRA2, GFRA3, GFRA4, GOLGA7, GRB2, GRIN1, GRIN2B, GRIN2D, HBEGF, HGF, HRAS, HSPB1, ICMT, IGF2BP1, IL17RD, IL2, IL2RA, IL2RB, IL2RG, IL3, IL3RA, IL5, IL5RA, IL6, IL6R, IL6ST, IQGAP1, IRS1, IRS2, ITGA2B, ITGB3, JAK1, JAK2, JAK3, JUN, KALRN, KBTBD7, KIT, KITLG, KL, KLB, KRAS, KSR1, KSR2, LAMTOR2, LAMTOR3, LAT, LRRC7, LYPLA1, MAP2K1, MAP2K2, MAP3K11, MAPK1, MAPK12, MAPK3, MAPK4, MAPK6, MAPKAPK5, MARK3, MET, MMP10, MMP2, MOV10, MRAS, MYC, NCAM1, NCOA3, NEFL, NF1, NRAS, NRG1, NRG2, NRG3, NRG4, NRTN, PAK1, PAK2, PAK3, PAQR3, PDE6D, PDGFA, PDGFB, PDGFRA, PDGFRB, PEA15, PEBP1, PHB1, PIK3CA, PIK3CB, PIK3R1, PIK3R2, PPP1CB, PPP1CC, PPP2CA, PPP2CB, PPP2R1A, PPP2R1B, PPP2R5A, PPP2R5B, PPP2R5C, PPP2R5D, PPP2R5E, PPP5C, PRKACA, PRKACB, PRKACG, PRKCQ, PRKG2, PSMA1, PSMA2, PSMA3, PSMA4, PSMA5, PSMA6, PSMA7, PSMA8, PSMB1, PSMB10, PSMB11, PSMB2, PSMB3, PSMB4, PSMB5, PSMB6, PSMB7, PSMB8, PSMB9, PSMC1, PSMC2, PSMC3, PSMC4, PSMC5, PSMC6, PSMD1, PSMD10, PSMD11, PSMD12, PSMD13, PSMD14, PSMD2, PSMD3, PSMD4, PSMD5, PSMD6, PSMD7, PSMD8, PSMD9, PSME1, PSME2, PSME3, PSME4, PSMF1, PSPN, PTK2, PTPN11, PTPN3, PTPN7, PTPRA, RAC1, RAF1, RAG1, RAG2, RALGDS, RANBP9, RAP1A, RAP1B, RAPGEF2, RASA1, RASA2, RASA3, RASA4, RASAL1, RASAL2, RASAL3, RASGEF1A, RASGRF1, RASGRF2, RASGRP1, RASGRP3, RASGRP4, RBX1, RCE1, RET, RGL1, RGL2, RGL3, RPS27A, SEM1, SEPTIN7, SHC1, SHC2, SHC3, SHOC2, SOS1, SPRED1, SPRED2, SPRED3, SPTA1, SPTAN1, SPTB, SPTBN1, SPTBN2, SPTBN4, SPTBN5, SRC, SYNGAP1, TEK, TGFA, TLN1, TNRC6A, TNRC6B, TNRC6C, TYK2, UBA52, UBB, UBC, USP17L2, VCL, VWF, WDR83, XPO1, YWHAB, ZDHHC9

Column: media-4.xlsx-pathways-membrane_trafficking
Genes (627): AAK1, ACBD3, ACTB, ACTG1, ACTR10, ACTR1A, ACTR2, ACTR3, ADRB2, AGFG1, AGPAT3, AGTR1, AKT1, AKT2, AKT3, ALPP, ALS2, ALS2CL, AMPH, ANK1, ANK2, ANK3, ANKRD27, ANKRD28, AP1B1, AP1G1, AP1G2, AP1M1, AP1M2, AP1S1, AP1S2, AP1S3, AP2A1, AP2A2, AP2B1, AP2M1, AP2S1, AP3B1, AP3S1, AP4B1, AP4E1, AP4M1, AP4S1, APOB, APP, ARCN1, AREG, ARF1, ARF3, ARF4, ARF5, ARF6, ARFGAP1, ARFGAP2, ARFGAP3, ARFIP2, ARFRP1, ARL1, ARPC1A, ARPC2, ARPC3, ARPC4, ARPC5, ARRB1, ARRB2, ASPSCR1, AVP, AVPR2, BET1, BET1L, BICD1, BICD2, BIN1, BLOC1S1, BLOC1S3, BLOC1S4, BLOC1S6, BNIP1, BTC, C2CD5, CALM1, CAPZA1, CAPZA2, CAPZA3, CAPZB, CBL, CCZ1, CCZ1B, CD3D, CD3G, CD4, CD55, CD59, CENPE, CFTR, CHM, CHML, CHMP2A, CHMP2B, CHMP3, CHMP4A, CHMP4B, CHMP4C, CHMP5, CHMP6, CHMP7, CHRM2, CLINT1, CLTA, CLTB, CLTC, CLTCL1, CLVS1, CLVS2, CNIH1, CNIH2, CNIH3, COG1, COG2, COG3, COG4, COG5, COG6, COG7, COG8, COL7A1, COPA, COPB1, COPB2, COPE, COPG1, COPG2, COPS2, COPS3, COPS4, COPS5, COPS6, COPS7A, COPS7B, COPS8, COPZ1, COPZ2, CPD, CSNK1D, CTSC, CTSZ, CTTN, CUX1, CYTH1, CYTH2, CYTH3, CYTH4, DAB2, DCTN1, DCTN2, DCTN3, DCTN4, DCTN5, DCTN6, DENND1A, DENND1B, DENND1C, DENND2A, DENND2B, DENND2C, DENND2D, DENND3, DENND4A, DENND4B, DENND4C, DENND5A, DENND5B, DENND6A, DENND6B, DNAJC6, DNASE2, DNM1, DNM2, DNM3, DTNBP1, DVL2, DYNC1H1, DYNC1I1, DYNC1I2, DYNC1LI1, DYNC1LI2, DYNLL1, DYNLL2, EGF, EGFR, EPGN, EPN1, EPN2, EPS15, EPS15L1, EREG, EXOC1, EXOC2, EXOC3, EXOC4, EXOC5, EXOC6, EXOC7, EXOC8, F5, F8, FCHO1, FCHO2, FNBP1, FNBP1L, FOLR1, FTH1, FTL, FZD4, GABARAP, GABARAPL2, GAK, GALNT1, GALNT2, GAPVD1, GBF1, GCC1, GCC2, GDI1, GDI2, GGA1, GGA2, GGA3, GJA1, GJA10, GJA3, GJA4, GJA5, GJA8, GJA9, GJB1, GJB2, GJB3, GJB4, GJB5, GJB6, GJB7, GJC1, GJC2, GJD2, GJD4, GNS, GOLGA1, GOLGA2, GOLGA4, GOLGA5, GOLGB1, GOLIM4, GORASP1, GOSR1, GOSR2, GPS1, GRB2, GRIA1, GRK2, GRK3, HBEGF, HGS, HIP1, HIP1R, HPS1, HPS4, HSPA8, IGF2R, IL7R, INS, ITSN1, ITSN2, KDELR1, KDELR2, KDELR3, KIAA0319, KIF11, KIF12, KIF13B, KIF15, KIF16B, KIF18A, KIF18B, KIF19, KIF1A, KIF1B, KIF1C, KIF20A, KIF20B, KIF21A, KIF21B, KIF22, KIF23, KIF25, KIF26A, KIF26B, KIF27, KIF2A, KIF2B, KIF2C, KIF3A, KIF3B, KIF3C, KIF4A, KIF4B, KIF5A, KIF5B, KIF6, KIF9, KIFAP3, KIFC1, KIFC2, KLC1, KLC2, KLC3, KLC4, LDLR, LDLRAP1, LMAN1, LMAN1L, LMAN2, LMAN2L, LNPEP, LRP2, M6PR, MADD, MAN1A1, MAN1A2, MAN1C1, MAN2A1, MAN2A2, MAP1LC3B, MCFD2, MIA2, MIA3, MON1A, MON1B, MVB12A, MVB12B, MYH9, MYO1C, MYO5A, MYO6, NAA30, NAA35, NAA38, NAPA, NAPB, NAPG, NBAS, NECAP1, NECAP2, NEDD8, NSF, OCRL, OPTN, PACSIN1, PACSIN2, PACSIN3, PAFAH1B1, PAFAH1B2, PAFAH1B3, PICALM, PIK3C2A, PIP5K1C, PLA2G4A, PLA2G6, PLIN3, PPP6C, PPP6R1, PPP6R3, PREB, PRKAA2, PRKAB1, PRKAB2, PRKAG1, PRKAG2, PRKAG3, PUM1, RAB10, RAB11A, RAB11B, RAB12, RAB13, RAB14, RAB18, RAB1A, RAB1B, RAB21, RAB27A, RAB27B, RAB30, RAB31, RAB32, RAB33A, RAB33B, RAB35, RAB36, RAB38, RAB39A, RAB39B, RAB3A, RAB3GAP1, RAB3GAP2, RAB3IL1, RAB3IP, RAB41, RAB43, RAB4A, RAB5A, RAB5B, RAB5C, RAB6A, RAB6B, RAB7A, RAB7B, RAB8A, RAB8B, RAB9A, RAB9B, RABEP1, RABEPK, RABGAP1, RABGEF1, RAC1, RACGAP1, RALA, RALGAPA2, RALGAPB, REPS1, REPS2, RGP1, RHOBTB3, RHOQ, RIC1, RIN1, RIN2, RIN3, RINL, RINT1, RPS27A, SAR1B, SBF1, SBF2, SCARB2, SCFD1, SCOC, SEC13, SEC16A, SEC16B, SEC22A, SEC22B, SEC22C, SEC23A, SEC23IP, SEC24A, SEC24B, SEC24C, SEC24D, SEC31A, SERPINA1, SFN, SGIP1, SH3D19, SH3GL1, SH3GL2, SH3GL3, SH3KBP1, SLC18A3, SLC2A4, SLC2A8, SNAP23, SNAP29, SNAP91, SNAPIN, SNF8, SNX18, SNX2, SNX5, SNX9, SORT1, SPTA1, SPTAN1, SPTB, SPTBN1, SPTBN2, SPTBN4, SPTBN5, SRC, STAM, STAM2, STON1, STON2, STX10, STX16, STX17, STX18, STX4, STX5, STX6, STXBP3, SURF4, SYNJ1, SYNJ2, SYS1, SYT1, SYT11, SYT2, SYT8, SYT9, SYTL1, TACR1, TBC1D1, TBC1D10A, TBC1D10B, TBC1D10C, TBC1D13, TBC1D14, TBC1D15, TBC1D16, TBC1D17, TBC1D2, TBC1D20, TBC1D24, TBC1D25, TBC1D4, TBC1D7, TBC1D8B, TF, TFG, TFRC, TGFA, TGOLN2, TJP1, TMED10, TMED2, TMED3, TMED7, TMED9, TMEM115, TMF1, TOR1A, TOR1B, TPD52, TPD52L1, TRAPPC1, TRAPPC10, TRAPPC11, TRAPPC12, TRAPPC13, TRAPPC2, TRAPPC2L, TRAPPC3, TRAPPC4, TRAPPC5, TRAPPC6A, TRAPPC6B, TRAPPC8, TRAPPC9, TRIP10, TRIP11, TSC1, TSC2, TSG101, TUBA1A, TUBA1B, TUBA1C, TUBA3C, TUBA3D, TUBA3E, TUBA4A, TUBA4B, TUBA8, TUBAL3, TUBB1, TUBB2A, TUBB2B, TUBB3, TUBB4A, TUBB4B, TUBB6, TUBB8, TUBB8B, TXNDC5, UBA52, UBAP1, UBB, UBC, UBQLN1, UBQLN2, ULK1, USE1, USO1, USP6NL, VAMP2, VAMP3, VAMP4, VAMP7, VAMP8, VPS25, VPS28, VPS36, VPS37A, VPS37B, VPS37C, VPS37D, VPS45, VPS4A, VPS4B, VPS51, VPS52, VPS53, VPS54, VTA1, VTI1A, WASL, WNT5A, YIPF6, YKT6, YWHAB, YWHAE, YWHAG, YWHAH, YWHAQ, YWHAZ, ZW10

Column: media-4.xlsx-pathways-mTOR_signalling
Genes (41): AKT1, AKT1S1, AKT2, CAB39, CAB39L, EEF2K, EIF4B, EIF4E, EIF4EBP1, EIF4G1, FKBP1A, LAMTOR1, LAMTOR2, LAMTOR3, LAMTOR4, LAMTOR5, MLST8, MTOR, PPM1A, PRKAA1, PRKAA2, PRKAB1, PRKAB2, PRKAG1, PRKAG2, PRKAG3, RHEB, RPS6, RPS6KB1, RPTOR, RRAGA, RRAGB, RRAGC, RRAGD, SLC38A9, STK11, STRADA, STRADB, TSC1, TSC2, YWHAB

Column: media-4.xlsx-pathways-nervous_system_development
Genes (580): ABL1, ABL2, ABLIM1, ABLIM2, ABLIM3, ACTB, ACTG1, ACTR2, ACTR3, ADAM10, ADGRG6, ADGRV1, AGAP2, AGRN, AKAP5, ALCAM, ANK1, ANK2, ANK3, AP2A1, AP2A2, AP2B1, AP2M1, AP2S1, APH1A, APH1B, ARHGAP35, ARHGAP39, ARHGEF11, ARHGEF12, ARHGEF28, ARHGEF7, ARPC1A, ARPC1B, ARPC2, ARPC3, ARPC4, ARPC5, ARTN, CACNA1C, CACNA1D, CACNA1G, CACNA1H, CACNA1I, CACNA1S, CACNB1, CACNB2, CACNB3, CACNB4, CAP1, CAP2, CASC3, CD24, CD72, CDC42, CDK5, CDK5R1, CFL1, CHL1, CLASP1, CLASP2, CLTA, CLTB, CLTC, CLTCL1, CNTN1, CNTN2, CNTN6, CNTNAP1, COL2A1, COL3A1, COL4A1, COL4A2, COL4A3, COL4A4, COL4A5, COL5A1, COL5A2, COL5A3, COL6A1, COL6A2, COL6A3, COL6A5, COL6A6, COL9A1, COL9A2, COL9A3, CREB1, CRMP1, CSNK2A1, CSNK2A2, CSNK2B, CUL2, CXCL12, CXCR4, CYP51A1, DAB1, DAG1, DCC, DCX, DLG1, DLG3, DLG4, DNM1, DNM2, DNM3, DOCK1, DOK1, DOK2, DOK4, DOK5, DOK6, DPYSL2, DPYSL3, DPYSL4, DPYSL5, DRP2, DSCAM, DSCAML1, EFNA1, EFNA2, EFNA3, EFNA4, EFNA5, EFNB1, EFNB2, EFNB3, EGFR, EGR2, EIF4A3, EIF4G1, ELOB, ELOC, ENAH, EPHA1, EPHA10, EPHA2, EPHA3, EPHA4, EPHA5, EPHA6, EPHA7, EPHA8, EPHB1, EPHB2, EPHB3, EPHB4, EPHB6, ERBB2, ETF1, EVL, EZR, FARP2, FAU, FES, FGFR1, FLRT3, FRS2, FYN, GAB1, GAB2, GAP43, GDNF, GFRA1, GFRA2, GFRA3, GFRA4, GIT1, GJB1, GPC1, GRB10, GRB2, GRB7, GRIN1, GRIN2B, GSK3B, GSPT1, GSPT2, HDAC2, HJV, HMGCR, HOXA2, HRAS, HSP90AA1, HSP90AB1, HSPA8, IRS2, ISL1, ITGA1, ITGA10, ITGA2, ITGA2B, ITGA5, ITGA9, ITGAV, ITGB1, ITGB3, ITSN1, KALRN, KCNQ2, KCNQ3, KIF4A, KIF4B, KRAS, L1CAM, LAMA1, LAMA2, LAMB1, LAMC1, LDB1, LHX2, LHX3, LHX4, LHX9, LIMK1, LIMK2, LYN, LYPLA2, MAG, MAGOH, MAGOHB, MAP2K1, MAP2K2, MAPK1, MAPK11, MAPK12, MAPK13, MAPK14, MAPK3, MAPK7, MAPK8, MBP, MET, MMP2, MMP9, MPZ, MSI1, MSN, MYH10, MYH11, MYH14, MYH9, MYL12A, MYL12B, MYL6, MYL9, MYO10, MYO9B, NAB1, NAB2, NCAM1, NCAN, NCBP1, NCBP2, NCK1, NCK2, NCSTN, NELL2, NEO1, NFASC, NGEF, NRAS, NRCAM, NRP1, NRP2, NRTN, NTN1, NTN4, NUMB, PABPC1, PAK1, PAK2, PAK3, PAK4, PAK5, PAK6, PDLIM7, PFN1, PFN2, PIK3CA, PIK3CB, PIK3CD, PIK3R1, PIK3R2, PIK3R3, PIP5K1C, PITPNA, PLCG1, PLXNA1, PLXNA2, PLXNA3, PLXNA4, PLXNB1, PLXNB3, PLXNC1, PLXND1, PMP22, POU3F1, POU3F2, PPP3CB, PRKACA, PRKACB, PRKACG, PRKAR2A, PRKCA, PRKCQ, PRNP, PRX, PSEN1, PSEN2, PSENEN, PSMA1, PSMA2, PSMA3, PSMA4, PSMA5, PSMA6, PSMA7, PSMA8, PSMB1, PSMB10, PSMB11, PSMB2, PSMB3, PSMB4, PSMB5, PSMB6, PSMB7, PSMB8, PSMB9, PSMC1, PSMC2, PSMC3, PSMC4, PSMC5, PSMC6, PSMD1, PSMD10, PSMD11, PSMD12, PSMD13, PSMD14, PSMD2, PSMD3, PSMD4, PSMD5, PSMD6, PSMD7, PSMD8, PSMD9, PSME1, PSME2, PSME3, PSME4, PSMF1, PSPN, PTK2, PTPN11, PTPRA, PTPRC, RAC1, RANBP9, RAP1GAP, RASA1, RBM8A, RBX1, RDX, RELN, RET, RGMA, RGMB, RHOA, RHOB, RHOC, RND1, RNPS1, ROBO1, ROBO2, ROBO3, ROCK1, ROCK2, RPL10, RPL10A, RPL10L, RPL11, RPL12, RPL13, RPL13A, RPL14, RPL15, RPL17, RPL18, RPL18A, RPL19, RPL21, RPL22, RPL22L1, RPL23, RPL23A, RPL24, RPL26, RPL26L1, RPL27, RPL27A, RPL28, RPL29, RPL3, RPL30, RPL31, RPL32, RPL34, RPL35, RPL35A, RPL36, RPL36A, RPL36AL, RPL37, RPL37A, RPL38, RPL39, RPL39L, RPL3L, RPL4, RPL41, RPL5, RPL6, RPL7, RPL7A, RPL8, RPL9, RPLP0, RPLP1, RPLP2, RPS10, RPS11, RPS12, RPS13, RPS14, RPS15, RPS15A, RPS16, RPS17, RPS18, RPS19, RPS2, RPS20, RPS21, RPS23, RPS24, RPS25, RPS26, RPS27, RPS27A, RPS27L, RPS28, RPS29, RPS3, RPS3A, RPS4X, RPS4Y1, RPS4Y2, RPS5, RPS6, RPS6KA1, RPS6KA2, RPS6KA3, RPS6KA4, RPS6KA5, RPS6KA6, RPS7, RPS8, RPS9, RPSA, RRAS, SCD5, SCN10A, SCN11A, SCN1A, SCN1B, SCN2A, SCN2B, SCN3A, SCN3B, SCN4A, SCN4B, SCN5A, SCN7A, SCN8A, SCN9A, SDC2, SDCBP, SEM1, SEMA3A, SEMA3E, SEMA4A, SEMA4D, SEMA5A, SEMA6A, SEMA6D, SEMA7A, SH3GL2, SH3KBP1, SHC1, SHC3, SHTN1, SIAH1, SIAH2, SLIT1, SLIT2, SLIT3, SMARCA4, SOS1, SOS2, SOX10, SPTA1, SPTAN1, SPTB, SPTBN1, SPTBN2, SPTBN4, SPTBN5, SRC, SREBF2, SRGAP1, SRGAP2, SRGAP3, ST8SIA2, ST8SIA4, TEAD1, TIAM1, TLN1, TREM2, TRIO, TRPC1, TRPC3, TRPC4, TRPC5, TRPC6, TRPC7, TUBA1A, TUBA1B, TUBA1C, TUBA3C, TUBA3D, TUBA3E, TUBA4A, TUBA4B, TUBA8, TUBAL3, TUBB1, TUBB2A, TUBB2B, TUBB3, TUBB4A, TUBB4B, TUBB6, TUBB8, TUBB8B, TYROBP, UBA52, UBB, UBC, UNC5A, UNC5B, UNC5C, UNC5D, UPF2, UPF3A, UPF3B, USP33, UTRN, VASP, VAV2, VAV3, VLDLR, WASL, WWTR1, YAP1, YES1, ZSWIM8

Column: media-4.xlsx-pathways-protein_protein_interactions_at_synapses
Genes (87): APBA1, APBA2, APBA3, BEGAIN, CASK, DBNL, DLG1, DLG2, DLG3, DLG4, DLGAP1, DLGAP2, DLGAP3, DLGAP4, EPB41, EPB41L1, EPB41L2, EPB41L3, EPB41L5, FLOT1, FLOT2, GRIA1, GRIA3, GRIA4, GRIN1, GRIN2A, GRIN2B, GRIN2C, GRIN2D, GRM1, GRM5, HOMER1, HOMER2, HOMER3, IL1RAP, IL1RAPL1, IL1RAPL2, LIN7A, LIN7B, LIN7C, LRFN1, LRFN2, LRFN3, LRFN4, LRRC4B, LRRTM1, LRRTM2, LRRTM3, LRRTM4, NLGN1, NLGN2, NLGN3, NLGN4X, NLGN4Y, NRXN1, NRXN2, NRXN3, NTRK3, PDLIM5, PPFIA1, PPFIA2, PPFIA3, PPFIA4, PPFIBP1, PPFIBP2, PTPRD, PTPRF, PTPRS, RTN3, SHANK1, SHANK2, SHARPIN, SIPA1L1, SLITRK1, SLITRK2, SLITRK3, SLITRK4, SLITRK5, SLITRK6, STX1A, STXBP1, SYT1, SYT10, SYT12, SYT2, SYT7, SYT9

Column: media-4.xlsx-pathways-signaling_by_GPCR
Genes (580): ABHD12, ABHD6, ABR, ACKR2, ACKR3, ACKR4, ADCY1, ADCY2, ADCY3, ADCY4, ADCY5, ADCY6, ADCY7, ADCY8, ADCY9, ADCYAP1, ADCYAP1R1, ADGRE1, ADGRE2, ADGRE3, ADGRE5, ADM, ADM2, ADORA1, ADORA2A, ADORA2B, ADRA1A, ADRA1B, ADRA1D, ADRA2A, ADRB1, ADRB2, AGT, AGTR1, AGTR2, AHCYL1, AKAP13, AKT1, AKT2, AKT3, ANXA1, APLN, APLNR, APP, ARHGEF1, ARHGEF10, ARHGEF10L, ARHGEF11, ARHGEF16, ARHGEF17, ARHGEF18, ARHGEF19, ARHGEF2, ARHGEF26, ARHGEF3, ARHGEF37, ARHGEF39, ARHGEF4, ARHGEF40, ARHGEF5, ARHGEF6, ARHGEF7, ARHGEF9, ARRB1, ARRB2, AVP, AVPR1A, AVPR2, BDKRB1, BDKRB2, BRS3, BTK, C3, C3AR1, C5, C5AR2, CALCA, CALCB, CALCR, CALCRL, CAMK2A, CAMK2B, CAMK2D, CAMK2G, CAMK4, CAMKK1, CAMKK2, CASR, CCKAR, CCKBR, CCL1, CCL11, CCL13, CCL17, CCL19, CCL2, CCL20, CCL21, CCL22, CCL25, CCL28, CCL7, CCR1, CCR2, CCR3, CCR4, CCR5, CCR6, CCR7, CCR8, CCR9, CCRL2, CDC42, CDK5, CGA, CHRM1, CHRM2, CHRM3, CHRM4, CMKLR1, CNR1, CREB1, CRH, CRHBP, CRHR1, CRHR2, CX3CL1, CX3CR1, CXCL1, CXCL10, CXCL11, CXCL12, CXCL13, CXCL16, CXCL2, CXCL3, CXCL5, CXCL6, CXCL8, CXCL9, CXCR1, CXCR2, CXCR4, CXCR5, CXCR6, CYSLTR1, CYSLTR2, DAGLA, DAGLB, DGKA, DGKB, DGKD, DGKE, DGKG, DGKH, DGKI, DGKQ, DGKZ, DHH, DRD2, DRD3, DRD4, DRD5, ECE1, ECE2, ECT2, EDN1, EDN2, EDN3, EDNRA, EDNRB, EGFR, F2, F2R, F2RL1, F2RL2, F2RL3, FFAR1, FFAR2, FGD1, FGD2, FGD3, FGD4, FPR1, FPR2, FSHB, FSHR, FZD1, FZD10, FZD2, FZD3, FZD4, FZD5, FZD6, FZD7, FZD8, GABBR2, GAL, GALR1, GALR2, GALR3, GCG, GHRH, GHRHR, GHRL, GHSR, GIP, GIPR, GLP1R, GLP2R, GNA11, GNA12, GNA13, GNA14, GNA15, GNAI1, GNAI2, GNAI3, GNAL, GNAQ, GNAS, GNAT1, GNAZ, GNB1, GNB2, GNB3, GNB4, GNB5, GNG11, GNG12, GNG13, GNG3, GNG4, GNG5, GNG7, GNG8, GNGT1, GNGT2, GNRH1, GNRH2, GNRHR, GPBAR1, GPER1, GPHA2, GPR132, GPR143, GPR15, GPR150, GPR17, GPR176, GPR18, GPR183, GPR25, GPR27, GPR31, GPR32, GPR35, GPR37, GPR37L1, GPR4, GPR45, GPR55, GPR65, GPR68, GPR83, GPR84, GPRC6A, GPSM1, GPSM2, GRB2, GRK2, GRK3, GRM1, GRM2, GRM4, GRM5, GRM6, GRM8, GRP, GRPR, HBEGF, HCAR2, HCRT, HCRTR1, HCRTR2, HEBP1, HRAS, HRH2, HRH3, HRH4, HTR1A, HTR1B, HTR1D, HTR1E, HTR1F, HTR2A, HTR2B, HTR2C, HTR4, HTR5A, HTR6, HTR7, IAPP, IHH, INSL5, ITPR1, ITPR2, ITPR3, KALRN, KISS1, KISS1R, KNG1, KPNA2, KRAS, LHB, LHCGR, LPAR2, LPAR3, LPAR4, LPAR6, MAPK1, MAPK3, MAPK7, MC3R, MC4R, MC5R, MCF2, MCF2L, MCHR1, MCHR2, MGLL, MLN, MLNR, MMP3, MTNR1A, MTNR1B, NBEA, NET1, NGEF, NLN, NMBR, NMU, NMUR1, NMUR2, NPBWR2, NPFFR1, NPFFR2, NPY, NPY1R, NPY5R, NTS, NTSR1, NTSR2, OBSCN, OPN1LW, OPN1SW, OPN3, OPN4, OPN5, OPRD1, OPRK1, OPRL1, OPRM1, OXER1, OXGR1, OXT, OXTR, P2RY1, P2RY10, P2RY12, P2RY13, P2RY14, P2RY2, P2RY6, PAK1, PCP2, PDE10A, PDE11A, PDE1A, PDE1B, PDE1C, PDE3A, PDE3B, PDE4A, PDE4C, PDE4D, PDE7B, PDE8A, PDE8B, PDPK1, PDYN, PENK, PF4, PIK3CA, PIK3CG, PIK3R1, PIK3R2, PIK3R3, PIK3R5, PLA2G4A, PLCB1, PLCB2, PLCB3, PLCB4, PLEKHG2, PLEKHG5, PLPPR1, PLPPR2, PLPPR3, PLPPR4, PLPPR5, PLXNB1, PMCH, PNOC, POMC, PPBP, PPP1CA, PPP1R1B, PPP2CA, PPP2CB, PPP2R1A, PPP2R1B, PPP2R5D, PPP3CA, PPP3CB, PPP3CC, PPY, PREX1, PRKACA, PRKACB, PRKACG, PRKAR1A, PRKAR2A, PRKAR2B, PRKCA, PRKCB, PRKCD, PRKCE, PRKCG, PRKCH, PRKCQ, PRLH, PRLHR, PROK1, PROK2, PROKR1, PROKR2, PTAFR, PTCH2, PTGDR, PTGDR2, PTGER1, PTGER2, PTGER3, PTGER4, PTGFR, PTGIR, PTH, PTH1R, PTH2, PTH2R, PTHLH, PYY, RAMP1, RAMP2, RAMP3, RASGRF2, RASGRP1, RASGRP2, RGR, RGS1, RGS10, RGS11, RGS12, RGS13, RGS14, RGS16, RGS17, RGS18, RGS19, RGS2, RGS20, RGS22, RGS3, RGS4, RGS5, RGS6, RGS7, RGS8, RGS9, RGSL1, RHO, RHOA, RHOB, RHOC, RLN2, RLN3, ROCK1, ROCK2, RPS6KA1, RPS6KA2, RPS6KA3, RRH, RXFP1, RXFP2, RXFP3, RXFP4, S1PR1, S1PR4, S1PR5, SAA1, SCT, SCTR, SHH, SMO, SOS1, SOS2, SST, SSTR1, SSTR2, SSTR4, SSTR5, TAAR1, TAAR2, TAAR6, TAC1, TAC3, TACR1, TACR2, TACR3, TAS1R1, TAS1R3, TAS2R1, TAS2R10, TAS2R3, TAS2R4, TAS2R5, TBXA2R, TIAM1, TIAM2, TRH, TRHR, TRIO, TRPC3, TRPC6, TRPC7, TSHB, TSHR, UCN, UCN2, UCN3, UTS2, UTS2R, VAV1, VAV2, VAV3, VIP, VIPR1, VIPR2, WNT1, WNT10A, WNT10B, WNT11, WNT16, WNT2, WNT2B, WNT3, WNT3A, WNT4, WNT5A, WNT6, WNT7A, WNT8A, WNT8B, WNT9A, WNT9B, XCL1, XCL2, XCR1, XK

Column: media-4.xlsx-pathways-signaling_by_WNT
Genes (321): AGO1, AGO2, AGO3, AGO4, AKT1, AKT2, AMER1, AP2A1, AP2A2, AP2B1, AP2M1, AP2S1, APC, ARRB2, ASH2L, AXIN1, AXIN2, BCL9, BCL9L, BTRC, CALM1, CAMK2A, CAV1, CBY1, CCDC88C, CDC73, CHD8, CLTA, CLTB, CLTC, CREBBP, CSNK1A1, CSNK1E, CSNK1G2, CSNK2A1, CSNK2A2, CSNK2B, CTBP1, CTBP2, CTNNB1, CTNNBIP1, CUL1, CUL3, CXXC4, DAAM1, DACT1, DKK1, DKK2, DKK4, DVL1, DVL2, DVL3, EP300, FRAT1, FRAT2, FZD1, FZD2, FZD3, FZD4, FZD5, FZD6, FZD7, FZD8, GNAO1, GNB1, GNB2, GNB3, GNB4, GNB5, GNG10, GNG11, GNG12, GNG13, GNG2, GNG3, GNG4, GNG5, GNG7, GNG8, GNGT1, GNGT2, GSK3B, H2AC14, H2AC18, H2AC19, H2AC20, H2AC4, H2AC6, H2AC8, H2AJ, H2AX, H2AZ1, H2AZ2, H2BC1, H2BC10, H2BC11, H2BC12, H2BC13, H2BC14, H2BC15, H2BC17, H2BC21, H2BC26, H2BC3, H2BC4, H2BC5, H2BC6, H2BC7, H2BC8, H2BC9, H3-3A, H3-3B, H3-4, H3C1, H3C10, H3C11, H3C12, H3C13, H3C6, H3C7, H3C8, H4C1, H4C11, H4C12, H4C13, H4C14, H4C15, H4C2, H4C3, H4C4, H4C5, H4C6, H4C8, H4C9, HDAC1, HECW1, ITPR1, ITPR2, ITPR3, KAT5, KLHL12, KMT2D, KRAS, KREMEN1, KREMEN2, LEF1, LEO1, LGR4, LGR5, LGR6, LRP5, LRP6, MAP3K7, MEN1, MOV10, MYC, NFATC1, NLK, PARD6A, PDE6A, PDE6B, PDE6G, PFN1, PIP5K1B, PLCB1, PLCB2, PLCB3, PORCN, PPP2CA, PPP2CB, PPP2R1A, PPP2R1B, PPP2R5A, PPP2R5B, PPP2R5C, PPP2R5D, PPP2R5E, PPP3CA, PPP3CB, PPP3R1, PRICKLE1, PRKCA, PRKCB, PRKCG, PRKG1, PRKG2, PSMA1, PSMA2, PSMA3, PSMA4, PSMA5, PSMA6, PSMA7, PSMA8, PSMB1, PSMB10, PSMB11, PSMB2, PSMB3, PSMB4, PSMB5, PSMB6, PSMB7, PSMB8, PSMB9, PSMC1, PSMC2, PSMC3, PSMC4, PSMC5, PSMC6, PSMD1, PSMD10, PSMD11, PSMD12, PSMD13, PSMD14, PSMD2, PSMD3, PSMD4, PSMD5, PSMD6, PSMD7, PSMD8, PSMD9, PSME1, PSME2, PSME3, PSME4, PSMF1, PYGO1, PYGO2, RAC1, RAC2, RAC3, RBBP5, RBX1, RHOA, RNF146, RNF43, ROR1, ROR2, RPS27A, RSPO1, RSPO2, RSPO3, RSPO4, RUNX3, RUVBL1, RYK, SCRIB, SEM1, SFRP1, SFRP2, SKP1, SMARCA4, SMURF1, SMURF2, SNX3, SOST, SOX13, SOX17, SOX2, SOX3, SOX4, SOX6, SOX7, SOX9, SRY, TCF4, TCF7, TCF7L1, TCF7L2, TERT, TLE1, TLE2, TLE3, TLE4, TLE5, TMED5, TNKS, TNKS2, TNRC6A, TNRC6B, TNRC6C, TRRAP, UBA52, UBB, UBC, USP34, USP8, VANGL2, VPS26A, VPS29, VPS35, WIF1, WLS, WNT1, WNT10A, WNT10B, WNT11, WNT16, WNT2, WNT2B, WNT3, WNT3A, WNT4, WNT5A, WNT5B, WNT6, WNT7A, WNT7B, WNT8A, WNT8B, WNT9A, WNT9B, XIAP, XPO1, YWHAZ, ZNRF3, ZRANB1
